Paper: PMC12732756
Gene lists read by software from the paper's tables and supplementary files (Rummagene). Names were converted to human gene symbols, whatever the organism studied; row order is not kept.

Column: ijms-26-12006.nxml-Table_1-Unnamed_0
Genes (8): DSPP ICAM1 ICAM2 ICAM3 ICAM4 ICAM5 SPP1 TH
